Paper: PMC11332386 (part 2 of 3)
Source: Rummagene, which extracts columns of genes from supplementary tables. Genes are given as human symbols even where the study used another organism, and not in the table's order.

Column: peerj-12-17213-s009.xlsx-Supplementary_Table_S4-node2
Genes (19): CEP170, CGN, FERMT2, CADM1, SLC7A11, ASAP1, ACADS, FGFR2, KITLG, CAV1, LSAMP, SLC7A5, QKI, SRM, PHLDA1, PTPN13, RMND5A, HSPA4L, DUSP10

Column: peerj-12-17213-s010.xlsx-A-Unnamed_0
Genes (670): TREM1, C4BPA, PCSK5, DSE, NXPE1, IL10RA, C9orf152, BEST2, NHSL1, ANKRD44, BCL6, ANXA6, SLAMF7, IL18RAP, SLAMF6, TLR8, FFAR2, LAX1, DUOX2, FER1L6, APOBEC3A, SAMD13, CD180, CD177, SRPX2, ADH1A, TLR4, UGT2B17, CES3, C3AR1, SLC11A1, PROK2, PI3, IGFBP5, STEAP4, CFTR, GALNT12, UGT2A3, IFNAR2, PIGZ, FAP, SAMD9L, CHI3L1, SYT11, CNTN3, CDH5, KMO, FADS2, DUOXA2, CD48, TNFRSF11B, GLDN, PNLIPRP2, TRPS1, FKBP11, SLC6A14, SOD2, FCGR3A, PCOLCE, PIK3CG, PAPPA, FBN1, UBD, CLDN8, MGAM, FPR2, POU2AF1, ITGA4, BEST4, HEG1, CDHR1, IL1A, LOX, BICC1, ANGPT2, CDH11, SYTL2, GLT8D2, SLC51B, PHLPP2, FABP1, MMP1, CA1, PCK1, TM4SF18, MYO1A, VCAM1, PDE4B, JAK3, IL6, GLT1D1, ELMO1, CYBB, IHH, ATP13A4, RETNLB, CYRIA, ARHGDIB, HYCC1, PLEK, LILRA1, C1R, LY96, ADGRG3, FPR1, REP15, PTPRC, TRABD2A, PTGS2, FADS1, UGT2B11, ADGRF1, SERPINB7, TFCP2L1, LILRB3, IRAG2, THBS2, CD93, ENTPD5, DERL3, CLEC6A, EVI2B, LUM, CD79A, RAPGEFL1, BNIP3, F2R, TMTC1, DOCK2, SERPINB9, VIPR1, COL15A1, PRR15, ADGRG6, TRPM6, GBP2, PKDCC, HAPLN3, SLC2A3, TFEC, SLC16A9, PTP4A3, NPY4R, RNF152, CR2, SAA2-SAA4, TSPAN7, ALDH1L2, ADGRL4, C3, BMP3, SCNN1B, WNT5A, ACSL4, ITGAX, RASGRP3, IGSF6, FCER1G, MMP3, MCAM, HMGCS2, LILRA3, STC1, SERPINB3, TGM2, SULT1A2, LILRB2, GPR132, MMP10, GPNMB, LRRC31, SLC4A4, VSIG2, TNFRSF9, NRG1, TNIP3, THEMIS2, THY1, SELL, FLT1, CLDN1, ZG16, STAP1, SLC16A6, OAS2, MEDAG, CSGALNACT1, CA2, TCF4, WARS1, EDN3, FCRL3, TCEA3, PRLR, ARHGAP15, GJA1, STOM, SLC30A10, LILRB4, CYP7B1, COL1A2, LILRA5, UGT2B15, SLAMF1, SLFN11, PRDM1, IKZF1, FCGBP, LRRK2, SAMSN1, ITGA2, BMAL2, FCRL5, TGFBI, DOCK8, B3GALT1, ASAP1, RHOJ, BIN2, CCL18, NEDD4L, CHST15, MX2, CD27, SLC26A3, FSTL1, EPHX2, STX11, NTRK2, CPA6, SLC9B2, CYYR1, CR1, IL33, FMO5, HSD11B2, CNNM2, MXRA5, HLA-DOB, ADGRF5, CFB, C5AR1, TMIGD1, SLC7A11, CD22, SLFN5, CTSK, TAGAP, IKZF3, FPR3, TASL, CXCR1, CD274, MYO1F, SERPINE1, IL7R, MME, FKBP10, CWH43, IGFBP7, NOS2, MT1F, ICAM1, DAPP1, CCDC88A, SERPING1, CLCN2, TMEM156, KLK6, ANXA1, PRRX1, SAMHD1, KLK1, P2RY10, MS4A1, PLA2G7, SERPINB5, TCL1A, ST8SIA4, NCF4, G0S2, PXDN, GBP4, APOL1, ACSL1, AIM2, MT1G, IL24, TLR1, REG1B, NCF2, ITGA5, INHBA, CD38, PLAU, KYNU, ADAMTS9, BCL2A1, DMBT1, C4B, CFH, LGALS2, SERPINB4, PHLDA1, ENPP2, GPX7, C4BPB, P2RY13, C2, SLC6A6, PTGDR, HCLS1, NABP1, SLC39A5, CD80, SPARCL1, CLEC4E, SP140, NNMT, C1S, CD37, GUCA2A, SLC16A4, PDK1, CXCL6, CA7, LILRB1, PLXNC1, KLHL5, SPARC, CXCL5, GK3, HCAR2, AQP8, ICOS, DHRS11, FGFR2, CD44, AKT3, CDK14, TCN1, SCIMP, ARHGEF6, MS4A8, CCDC3, DYSF, MYO5A, LAPTM5, MMP12, PPARGC1A, SLC6A19, PSAT1, PI15, MEF2C, SEMA6A, HGF, KDR, TRIB2, JCHAIN, MT1H, TLR6, SLA, CXCL8, SLC60A1, PDGFRB, CCL4L2, CFI, IL13RA2, SERPINF1, CXCL10, PADI2, ABCG2, SELPLG, RGS5, ADA2, DOCK11, DSG3, MMP7, OSMR, MT1M, RPS6KA6, TMEM154, SAA2, OLFML2B, MMP9, BASP1, TFPI2, ADAM19, ME1, IDO1, CCL2, IFITM2, GLRA2, LHFPL6, IFI16, PDCD4, GBP1, KCNA3, RAB31, IFI30, PIM2, PFKFB3, CSF2RB, CD53, NID1, CYTH4, SLC10A5, TMEM71, BTK, NRCAM, S100A8, CCR2, ARHGAP25, FAM162A, VSIG1, RAC2, SLC17A4, GUCA2B, MSN, TNFRSF17, KLK10, EXPH5, SLC13A2, CALCRL, SEMA7A, PARP15, COL1A1, SAA1, SELE, TM4SF1, EVI2A, FCGR2A, RAB30, MS4A12, CLCA1, S100A12, DDIT4, RBMS1, PLA1A, SERPINE2, NXPE3, CHN1, CXCL1, BCAT1, CYSLTR1, CCL4, ITLN1, TFPI, SLCO1B3, MOGAT2, AZGP1, IL1RN, VWF, GLIPR1, NXPE4, ALDOB, SLC7A5, ZBP1, TGFB1, GNB4, HCAR3, LAMC1, FIBIN, IL2RA, GMFG, CES2, CEP128, DENND5A, SPP1, VIM, FCGR1A, CYP2B6, COL4A1, CGAS, RASSF2, ACSF2, CLEC4A, SLC22A5, CAPN9, GPR65, GALNT8, B3GALT5, SERPINA3, ZBTB7C, LCP1, APBB1IP, RGS2, ST3GAL1, F2RL2, HOXB13, KCNJ15, PRKCB, B4GALNT2, ABCA12, ALOX5AP, HSPA13, VNN1, MZB1, ENG, LYN, ATOH1, TMEM236, GFPT2, KRT6B, CCN1, ELOVL5, PDCD1LG2, CXCL13, IL1R1, FUT8, RHOH, COL6A3, FGF2, OTOP2, CRACR2A, VCAN, KLHL6, AKR1B1, BANK1, HCK, MMP2, SLC7A7, TLR2, ANGPTL4, CD86, ROBO1, AQP9, CTSL, COL3A1, GNA15, CXCL2, ITGB2, TLR10, PITPNC1, DCN, FCN3, BDH1, MMRN1, LCP2, LCN2, EMP3, GCG, TDO2, ZNF704, ADH1C, MEP1A, CKB, COL4A2, REG1A, PBLD, APOBEC3G, HEPACAM2, ABCB1, WIPF1, RIPOR2, SNX10, ADGRE2, ENTPD1, CSGALNACT2, CD69, BIRC3, CTLA4, S100A9, REG3A, SOCS3, COL5A2, IRF4, CASP4, ANXA5, PAQR5, CSF3R, B3GNT7, CXCL11, RASGRP1, LAMP3, RGS1, CCN4, CD163, CXCR4, NXPE2, ISX, TMEM163, CAPN13, CDH3, DOC2B, ORAI2, CDKN2B, MAOA, TM4SF20, ADGRE3, ARHGAP44, TIMP1, CCDC69, GHR, PLCE1, TNC, PARP9, SATB2, SGK2, SELENBP1, ALPL, GPR183, LOXL2, CYTIP, SLC9A2, REG4, SLC43A3, CCL3, CXCR2, ARHGAP29, BGN, ADGRL2, SRGN, NCKAP1L, TLCD4, LRRC19, SACS, NMUR2, DKK1, GBP5, GLCCI1, BST2, COL12A1, SLC26A2, PDPN, SELP, SCIN, DRAM1, CORO1A, PECAM1, CEMIP, FDCSP, ALOX5, GUCY1A1, CD55, EDNRA, IRAK3, BTNL8, MCTP1, GZMK, ANGPTL2, VNN2, P2RY8, EAF2, FCGR2B, CCL19, PDE3A, IL1B, CXCL9, CCR1, STRIP2, MGP, FLI1, NR3C2, SLC26A4, CHI3L2, TNFAIP6, ATP2C2, CHST5, OSM, DEFB4B, SLAMF8, MNDA, ACKR4, CHST11, HAVCR1, CEP170, NAMPT, CHP2, HIF1A

Column: peerj-12-17213-s010.xlsx-B-ID
Genes (1889): GPX7, SEMA6D, MATN2, MTM1, DOCK4, HOXB6, MAP2K6, MASP1, MGP, CAPN13, COL4A2, FXYD5, RHBDF2, LAX1, CDH17, CLIC2, GBP1, LRPPRC, CXCL16, PFKFB3, NCF2, SLC16A4, ERG, TACSTD2, GJA5, TJP3, MRPL34, CLDN2, PDGFRB, TMEM71, MMP9, SLC20A1, NPSR1, IL23R, CD200, OCRL, NXPE2, NXPE4, THEMIS2, ATP2B4, RNF5, ANXA1, RILPL2, MTMR8, OSBPL3, C5orf52, PHGDH, CXCL8, MYEOV, ALDH5A1, HLA-DPA1, PMFBP1, KLK10, NRP2, SERPINF1, SLC7A7, DDC, FGR, PDE5A, NAALADL2, XK, PHOSPHO2, MUC5B, SLC4A4, PRXL2C, C9orf85, CCDC69, DEPTOR, CASP6, SDK1, PLCB4, GDA, FIBIN, SAA1, SERPINB3, ANXA5, SDC2, MEDAG, AIM2, PIK3R3, CREBRF, SERPINA3, ALDH1L2, SYTL3, F3, NHERF4, EPB41L4B, IL6ST, MME, APOL3, TMEM154, E2F5, CHDH, DYRK2, NCOA7, APBB1IP, SPNS2, LILRB2, RND1, CD180, ADAM19, MRPL35, CCL18, EFNA5, IL1B, CRAT, IFI35, TMTC1, FLT1, CGN, NFATC2, A1CF, SERPINE1, ECH1, PLK2, DEFA5, KYNU, KLF7, PCDH18, BST2, ABHD12B, EVI2B, ETS2, SLC16A14, RASGRP3, TFF1, LUM, CREB5, TRPM6, CASP10, XAF1, CLSTN3, CP, INTS6L, NFKB2, TRAF3IP3, ECT2, CCDC68, WWTR1, SELP, OLFM4, TCL1A, ACVR1C, THY1, CLCA4, ASAP1, CD34, NCKAP5, CLMN, NOTCH3, ENTPD8, EPHX2, SERPINB4, CR2, FHIP1A, TTPA, SRPX2, LRRC75A, OVOL1, AGFG2, IL7R, THRA, SGIP1, CD48, IFI30, CDK14, HECW2, SLAMF8, CD86, TMEM141, PRDM1, MAGI3, THSD7A, NUDT12, CXCR1, ZDHHC23, HOXA7, NEDD4L, PTPRR, CACNA2D1, ROBO1, NDUFB5, CA1, CYP4F12, H3C6, FGFR1, HECTD3, SLC36A1, SMOX, MAOA, FAM20C, NMUR2, SP140, ANKH, SLC16A7, HOXA4, TFPI2, TMEM236, MS4A12, SVEP1, PTPRF, GDE1, TMEM209, ZNF681, NXPE1, KRT20, PDP1, SPATS2, RAB23, ETFA, SPTLC3, PDCD4, BASP1, NAMPT, FMOD, CEP128, BCL3, DTHD1, GLRX, MOGAT2, NRN1, HTR4, H4C3, TMEM220, SPA17, IKBIP, ANK3, ACSL4, SAMHD1, G0S2, CLEC7A, LAPTM5, ACER2, AKIRIN2, FAM20A, PLAAT2, ACOT11, SEMA6A, CCL4, ZNF480, PLXND1, COL5A2, CR1L, KRT7, PCK1, ANGPT2, KCNN3, CLN5, CSGALNACT2, LTBP2, TINAG, RDX, MARVELD3, CXCL10, CCN4, DQX1, LIPG, CDHR2, MYLIP, NRCAM, TNIK, CYP2C19, GBP2, CCL3, SLAIN1, TSPAN7, LBH, LGI2, NDUFS1, ASPA, CAMK2N1, STAP2, CASP4, TNC, FST, ARHGAP25, CLMP, CES3, SLC15A3, ARHGAP31, HRCT1, COL6A2, PTGS1, JAM2, CSF2RA, KCNJ2, UGT2B11, CXCL6, PRDX4, PXMP2, GLT1D1, TRPA1, CCN2, RNF24, BCLAF3, BDKRB1, MUC1, SAA2, CLCN2, COL4A1, FLNA, ST3GAL2, LANCL3, DDIT4, REG1B, SLC26A2, MAP1B, CEP55, SORD, SLC46A1, GJA1, DDR2, TESC, SULT1B1, MAP3K13, CTSH, PML, MYO5A, IDO1, PIP4K2A, ACTA2, SCD, GBA2, PRNP, KLHL6, SSR1, GUCY1A1, ACKR4, CEBPB, CHN1, TM4SF5, STOM, REP15, H2BC14, CALU, FBXO16, ENG, MARVELD2, PRPS1, PHC3, SLC28A3, C1S, SNX10, SPARCL1, XYLB, SPINK1, BCL6B, MAP4K1, SELL, ICAM3, DEFB4B, P2RY14, IFIT3, PTGDR, CPEB4, CEP70, HYCC1, NDUFA5, PBX1, ABCA13, VIL1, ANGPTL4, FBXL20, ZG16, CXCL1, PLEKHS1, SOCS1, RIPOR1, ANPEP, STRBP, KCNE3, ZC3H12A, BTN3A1, HYOU1, DEGS1, ITGB3, ILDR1, C6orf136, DPYSL3, MAP3K20, MR1, CDH11, TSPAN5, ACAA2, TMEM37, ANTXR1, CCDC3, MOXD1, CEP170, OAS3, LRRC66, COL1A2, CADM1, CLEC4E, ABCC1, USH1C, EHD3, SLC35D2, CLDN1, P2RY10, LIMS1, TWSG1, XKR9, HAVCR1, PECR, FOXP2, SERPING1, SLFN13, FMNL1, SHH, LDHD, KLHL5, CLEC2D, CAVIN3, IFNG, SLC39A6, ANO9, PLAU, PIP5K1B, PLIN2, FER1L6, SDC3, NRP1, NUAK2, S100A12, VGLL3, ADCY6, FBXO32, ACSL1, ODC1, KNG1, AKR1C3, AEBP1, CLDN8, IL17RB, ACOT13, TAP1, ATP8A1, TPST1, SPCS3, NR6A1, ADAMTS2, TSPAN11, DMBT1, CDC6, CAVIN1, STAT2, MYH10, CA7, SLC9A2, TSPAN18, MTHFD2, FLVCR2, KLK1, RBMS1, SPPL2A, SLC10A5, LRRN2, PLA2R1, MYO1A, CLDN12, EXPH5, GPR84, SOD2, MFGE8, LDB2, TMEM119, PTGR2, NOS2, HSPG2, CYP2J2, PARP15, GCOM1, VCAM1, NFKBIZ, PARVG, DPY19L1, MPDZ, DHRS11, MYO1F, TRIM29, CLU, CHP1, SLC2A3, CYRIA, BIN2, AHR, RCN1, FOS, ZNF124, ABAT, PTGFR, FEZ1, LAMP3, PIP4P2, GGT5, ADGRG3, FADS1, ARHGAP24, LZIC, ALCAM, POF1B, LILRA3, GZMB, CD3D, RFTN1, TNFRSF11B, CST7, C4B, SNX2, CLCA1, APLNR, PLS3, MYCT1, ORAI2, CXCR5, IFNAR2, RECQL, CMBL, CCL24, FCN1, MT1G, TMEM72, RASGRF2, TMEM165, SECTM1, CCL2, DNAJC15, GLB1L2, IFITM1, PIGZ, P2RY13, TLR6, TMCC3, RNF144B, PPP1R3B, MEP1A, SLC44A1, SDR16C5, TOM1L1, DUSP4, AGRN, PLAT, CMTM4, SRD5A3, STX19, S100A8, HSD11B2, RNF128, MCAM, PDE3A, GIPC2, LSAMP, CRIP2, FFAR2, BTNL8, FGD5, ACTN1, ANXA6, GDF15, PRR5L, PLK3, CELSR1, MYC, FCGR1A, PPP1R18, SRGN, SLC9A7, POU2AF1, OLFML2B, CSF3R, BMAL2, MMP3, CXCL12, RNF213, FGF2, IQSEC1, FBLN5, AQP9, ADAMTS9, VSNL1, FDCSP, P2RY8, DAPK2, TMED6, STRIP2, REG1A, CA12, ZNF675, PLOD1, EGR3, CCL4L2, PIK3AP1, EMP1, AMT, MNDA, FAT4, ZG16B, AHNAK2, TST, CR1, PLSCR4, ADGRG6, DOC2B, INSC, AFG3L2, VNN2, NDUFA2, EGR1, NHSL1, GIMAP7, TMEM38B, NR1H4, KCNJ15, GRK3, MT1E, GLT8D2, G6PC1, MSC, EMP3, ST3GAL1, SHCBP1, KCNK5, TMEM45A, PRDX6, GPD1L, BCAS1, SERPINB8, SRM, PARP9, SPR, PIK3R5, HBB, C1orf210, RAB11FIP1, ZNF521, ZNF763, NCKAP1L, FERMT2, ATP1B3, ISLR, SDHD, PLAUR, TRIM40, UCP2, CMKLR1, GIMAP6, WASL, ADD3, CH25H, CCL22, NEDD4, NID2, FABP1, PRLR, RGS5, PLXNC1, CYP2R1, FABP2, APOL2, DENND5A, EFEMP1, PIM3, ADIRF, EGR2, ERO1B, KGD4, TAGAP, NRIP1, MLKL, CD27, SERPINB7, MCTP1, RRM2, PDGFRA, RAB4A, GRTP1, PRKAR2B, LRP6, CEACAM7, GPR39, CALHM5, OTC, DCN, ARHGAP42, IFITM2, REL, PARP14, NEK3, PRAF2, SENP8, C3AR1, TEK, HLA-DMB, PDIA3, LRRK2, SLC7A2, FBXW7, DUOX2, ZCCHC14, ARHGAP44, MCUB, ERBB2, SBNO2, USP2, OSBPL8, PYHIN1, LGALS1, MT2A, CD4, CEP135, GFPT2, TRIB1, PANX1, GPR137B, ENTPD5, NDRG2, NLRP3, CYP27A1, MPI, STAT1, ATP8B2, COL14A1, MMP1, SCIMP, CYCS, PHLDA2, PLCE1, TMEM144, PNPLA4, SLC4A11, TRAF1, PCDH20, HCK, PTPN14, SPIRE2, NT5DC2, CAMK2D, CD69, C3, SLC44A3, BAG2, CSGALNACT1, HLA-DQB1, C5orf63, STX3, CASD1, BPNT1, ANKRD44, ATP13A4, PIM2, ME1, P2RX4, BIRC3, TIMP3, CD53, SLC5A1, STEAP4, GPCPD1, ZNF57, RNFT1, NUP210, MSTO1, HS3ST3B1, ITGA2, RAB8B, CCL21, HM13, GPR132, CCR7, TNS4, AKR1B1, QSOX1, ANGPTL2, PLCD3, CHI3L2, ZBP1, AGMO, PXDN, LDHB, ADM, COL1A1, CD79A, SULT1A2, TIE1, LRG1, SMARCA1, CYBB, MFAP4, GABRP, F5, SMPDL3A, SPHK1, ZBTB7C, TLN2, SYTL2, VIM, SRI, DNAJB9, EPB41L4A, ADAMTS1, NR1I2, HPGD, LMCD1, TIPARP, PLEKHH1, GDPD2, FPR2, CLEC14A, TRIB2, CDHR5, SLC9B2, BATF2, SLC26A3, MMUT, MAB21L3, PPARG, CNIH4, CFB, HNF4G, SCNN1B, HHEX, NABP1, ALDH1A2, CYP3A4, PRKACB, ANKRD22, ITK, TP53INP2, CMTM7, CXCL13, VAV1, CCL19, TMEM9B, ABCA5, TMIGD1, OR2A7, COL6A1, ANXA3, FAR2, HMOX1, IGFBP5, SLC16A9, ARID5A, TCN1, DAO, GRAMD1A, MS4A1, TTC28, CCDC112, ZHX2, CITED2, SMIM14, IL24, PGM1, ERRFI1, FGFR3, SLC52A3, CXCR2, DERL3, AP1S3, KLK7, BGN, LAMB2, CAMK1D, LGALS2, FADS2, TMC5, UNC5CL, GON7, MMP2, REG3A, HLA-DOB, CRYL1, CCL11, CTSK, INHBA, SLC25A37, ZSWIM5, ELK3, S1PR1, ACACB, IL13RA2, NR3C2, CLEC6A, ACADSB, MAGED1, MEST, DKK1, HTR1D, CPM, NR5A2, LRRC19, ACADS, ATOH1, TENT5C, PLEKHG6, BKGD, SERPINB9, ADGRF1, PFN2, CASP1, PTPRCAP, FCRLA, ST8SIA4, ANO5, TNFSF13B, IYD, ZNF737, CD2AP, FCMR, ADAM12, EDN3, GIMAP2, MMP12, GIMAP1-GIMAP5, TLR2, SPOCK2, TM4SF18, TCEA3, TLCD3A, TNFRSF1B, UNC13D, KCNA3, ADAMTS4, CD72, IL2RA, PIWIL4, VDR, SLC6A20, IL11, DUOXA2, UBE2S, GPC6, GAL3ST1, TMCO1, SESTD1, SLCO3A1, ART3, TNFAIP2, PKIA, MT1M, SRGAP2, CAPN9, FKBP10, TFCP2L1, ANKDD1B, ADAM9, STRADB, TM4SF1, THRB, IL1RAP, C4BPA, LILRB4, COTL1, COL3A1, RIPOR2, PXDC1, FMO5, ZNF91, TGFBR2, RAB34, GNB4, HNF4A, HCAR3, FRY, CXCL9, SATB2, GALM, HEG1, CGAS, PROK2, RFK, GNA11, BTLA, PLEK, ADGRE2, CWH43, CD274, SVOPL, COL12A1, MT1A, BCL2A1, ICOS, B3GALT1, ARHGAP29, KRT6B, ST6GAL2, SLAMF7, SELE, SERPINE2, MUC4, AREG, ADH1C, STS, IL18RAP, C5AR1, MXRA5, KCNAB2, ANLN, MMP14, LOX, ARHGAP15, PECAM1, GPR155, HOMER1, TMEM39A, RNF152, NETO2, ERO1A, CXCL2, ARHGDIB, CD226, CCL20, NGEF, PCSK5, S100A9, MBNL3, TGFB2, SLC20A2, CARD6, STX11, SLC11A1, CLRN3, MMP10, DENND4C, LRRC31, AKAP9, CPXM1, NIPSNAP2, GPX8, PAPSS2, FSCN1, ZNF493, TMEM131L, ZEB1, HEPACAM2, TASL, RAB17, CYTH4, GZMK, CD84, UGDH, STC1, SPINK4, LAMA4, H4C13, CCR6, SAMD13, PCK2, GPRC5B, HSPB8, ZFPM2, ARL14, APOBEC3G, TFPI, STPG1, CLEC4A, RFTN2, PGRMC1, CD177, CXCL11, ELOVL5, CCDC89, ATF3, ADA2, MFSD2A, RASSF5, CENPV, PON3, ENTPD1, SRGAP2C, ZDBF2, PLEKHO1, PAQR8, KLK6, HNF1B, GYPC, ST3GAL5, MXI1, OLFM1, MTCL1, BCL6, ZFP36, PPP1R16B, LMAN1, IDH2, TNF, NAP1L1, HPGDS, PGM3, ATP8B1, SH3BGRL2, SELPLG, DOCK8, RHOH, PTPN13, RNF125, ETHE1, C9orf152, GRB10, ELL3, RAMP2, RHOJ, DRAM1, STARD4, FCGRT, NAT1, SLC41A1, SUCLG1, IL6R, LY96, GPR160, DPYD, NRG1, FCN3, TTC38, MZB1, CLYBL, TUSC3, FCGR3A, ADGRE3, HMGA2, LIPH, SLC22A4, EMCN, RGCC, PMAIP1, ZEB2, ZNF816-ZNF321P, IL1RN, CARD11, GXYLT2, RETSAT, LILRA1, NDUFB9, MBOAT1, CHKA, CD28, LHFPL6, CD68, EDNRA, TNFAIP8, TRAK2, PRR16, C1R, ATP2B1, PRKAB2, ZYX, CYTIP, TNIP3, SPP1, ROPN1L, SPI1, TMEM177, IRAK2, SNX4, IFT57, GHR, MMP19, ALDH6A1, IKZF3, SLC39A5, TREM1, CHI3L1, PSAT1, SLC41A2, GSTA1, IL10RA, CLDN23, RAC2, XPNPEP2, AGT, ADGRF5, HSPA13, PI15, CXCL3, NHERF1, PLEKHG2, GPR65, TMEM109, POSTN, SLCO4A1, HEBP1, NTRK2, KLHDC2, TLR1, IRF1, BDH1, GMFG, FCAR, RBP2, TSC22D3, QKI, HLA-DQA2, PRRX1, CA4, SH3PXD2B, ARRDC4, ENDOD1, PLA1A, SLC28A2, AKR7L, BTG2, BEST4, SP110, CRISPLD2, TRABD2A, RHOB, TGFA, TNFRSF10B, PTGS2, PFKFB2, EFEMP2, MSN, CSF2RB, LRP4, CD109, SAMSN1, HTRA1, CFTR, BNIP3, FUT8, RGS2, TAP2, BTN3A3, TFAP2C, TMEM171, LNX2, PDCD1LG2, DNAJB11, PRKCB, PLXNA2, ABCD2, HIF1A, GNG11, SLC26A4, ZNF704, CFHR1, IRF4, SAA2-SAA4, AKAP19, CASP5, GRK5, ZNF415, PTAFR, LRRC32, AKAP1, TGFB3, FAM171B, AKR1B10, SLC1A4, IL33R, SLC7A11, HAPLN3, RASSF2, FOSB, BNIP5, ADGRA2, CD80, STAP1, LYPD6B, APCDD1, SLC35D1, S100A4, OSM, HID1, ADHFE1, BEST2, PGAP3, WIPF1, TXLNB, GLCCI1, SIRPB1, DSE, RIMKLA, MX1, CD3G, GSTM4, VSIG2, NR4A2, GRAMD2A, PLA2G10, ACO2, FAP, SFMBT2, CPA3, ITPR1, ESRP1, AOAH, CA2, PALMD, ICAM2, FAIM2, CHRDL2, EREG, IGSF6, ITGAL, NIPAL1, ACSS2, PKDCC, TPRG1L, CTSE, TGFB1, ISX, PANK3, RNASE6, IER3, TIMP2, MPV17L, RSPO3, ATP10D, LILRB1, ZNF814, GPR183, PRELID2, MAPKAPK2, NCALD, CD37, ZNF532, ADGRL2, ADA, COBL, ADARB1, NUDT7, ENPP2, FRRS1, GPR15LG, SLC1A1, FN1, UGT1A1, SPARC, ZNF768, NR4A3, UBE2L6, SEMA7A, SLA, BANK1, TRIM36, PTPN3, FYN, SERINC5, CPNE2, CD5, FUCA1, PCSK6, TLR10, GEM, JAK2, SMPDL3B, DISP2, IRAK3, F2RL2, CHN2, SH3BP5, TLR4, SLC16A6, CTSA, MYO1D, SLC6A6, MYCBP2, PADI2, TRERF1, PPP1R36, EAF2, SLC25A23, ACKR1, ADH1A, IKZF1, S100B, LDLRAD3, RIPK2, FMNL3, LGALSL, GLI3, JAZF1, RNF157, FLI1, OVOL2, SGCE, PSME2, PLD1, TCIM, TRIM16, MEFV, HLA-DQA1, PTGR3, TMEM98, FSIP2, LRRC1, TSHZ2, SLCO1B3, SCARA3, DNAJC10, SH3RF2, TUBA1A, SPART, SCO1, PLA2G7, CDX2, EGFL6, CALD1, AHCYL2, CD22, HGF, GULP1, DENND3, ALPI, OSMR, AGMAT, ALPL, SLC22A23, HBEGF, PTK6, PCOLCE, GOLIM4, ASS1, MOGAT3, NXPE3, SLC14A2, ABI3BP, IL6, CCDC88A, MS4A8, TTC9, KPNA2, PANK1, PPP1R14C, TMEM204, TDO2, NR4A1, CRELD2, CCR4, SKIL, SMOC2, PDIA4, MTMR11, SLC7A5, SDHB, LCP1, MIF, AIFM3, FCRL3, ARHGAP9, UGP2, TMEM163, C1QA, LDLR, ZNF429, TTC22, ARPIN-AP3S2, NLRC5, AGPAT4, SLC2A14, POU2AF2, PPARGC1A, FRK, SLC38A5, STX2, HSD17B11, KRT6A, TRPM4, SIK1, IL18R1, GAREM1, MT1F, SLC27A2, ZNF215, ELMO1, ZNF385D, IMPA2, ST3GAL4, MGAT4B, MACIR, UGT8, DYSF, GIMAP8, PPARD, WDFY4, INPP5D, CTDSPL, CD276, CFH, CNGA1, CD83, NPY4R, KLC4, SLC37A2, IL1A, LAMC1, FCER1G, FSTL1, F2R, ATM, FGF7, UGT2B10, CKB, COX5B, TNFRSF9, CPVL, VCAN, MTRES1, ABCC9, GUCY2C, COL6A3, GUCY1B1, CYYR1, TPK1, IL21R, ITPKA, CCDC80, TGFBI, CD52, HLA-DQB2, LY6E, NQO2, NAPEPLD, CCN1, SLAMF6, SELENOM, PDZK1, PGCKA1, MAML3, RGS4, A2M, PTCH2, CD93, THBS2, ARV1, DIPK2B, HMGCR, VSIG1, ACOT8, ZNF577, TM6SF2, GABRA2, CCDC167, PLXNA1, TMEM106A, GLIPR1, LGALS4, SLC6A19, PTPRM, KIT, KIRREL1, FBN1, IL1R1, CHP2, ITGAM, HLA-DPB1, GBP4, PTPN21, NIBAN1, COQ5, ITGAX, CATSPERB, CAV1, EML1, CXCL5, SERPINB5, GBP5, LIAS, SLC17A8, MAP4K4, ZNF844, NCF4, ALOX5, PDE10A, GMPR, GUCA2A, MAPDA, LILRA5, SLC43A3, JAK3, SYVN1, SEMA5A, GIMAP4, CXCR4, EXOC6B, TIFA, PAPPA, SEC13, C4BPB, EHD2, KIAA0040, VIPR1, PDE4B, KITLG, HSPA4L, CHPT1, DEFA6, TYROBP, STAT4, FKBP11, PTP4A3, IGFBP7, SLAMF1, CYP4X1, CTLA4, RBMS3, PRKN, IFI44L, ITGA5, ADGRA3, BUB1, ELL2, ZNF43, NDUFB3, MMP7, ADGRL4, CRYAB, SMAP2, MICAL2, AZGP1, CCL3L3, NCS1, ADAMTSL1, CALCRL, PNP, HSP90B1, LPIN1, SLC3A1, APOL1, BICC1, KCNG3, RASGRP1, SPON2, HSDL2, RIDA, SLC9A3, IFI44, SEC22C, VSIG10, PROM1, CDH6, SLPI, EDNRB, NUCB2, CAV2, RNF103, GLTP, HCLS1, EYA2, OTUB2, XDH, TMEM170A, ITGA8, PLTP, EHHADH, OCLN, DUSP1, NNMT, FAM162A, LOXL2, LRRCC1, JAML, TNFAIP6, BPHL, PDPN, CBFB, CHST11, PLAAT4, CORO1A, PLEKHG1, KIF16B, NFE2L3, RAPGEF4, ANKS4B, SEC11C, CCDC183, LEF1, DUSP7, TRPS1, PRAP1, PLA2G2A, COL15A1, ATP9A, SAMD9L, MMRN1, LYVE1, TMEM156, CHST15, TSPAN6, NAT2, CCR1, TK1, ALDOB, PRR15L, LILRB3, RSAD2, SCN9A, LPGAT1, FBXO34, PLCB1, ENKUR, LMTK2, SELENBP1, PMEPA1, CTNNAL1, CPA6, ICAM1, CYP2S1, BCAT2, ACP3, PHF7, LAMC2, MRC2, FPR1, CD160, NFKBIA, CYP7B1, LETM1, CFI, OPN3, CEBPD, SCNN1G, MPC1, TNFRSF12A, HHLA2, PRKCH, KLHL8, FCRL5, LCP2, RAB31, WNT5A, FCGR2B, TMEM94, ATP11A, KDR, FASTKD1, IL3RA, BTK, ABHD3, CNNM2, ADAMTS5, SCP2, EVI2A, GDPD3, GREM1, EBF1, FCGR2A, CSRNP1, FFAR4, CYP4F2, MCOLN2, CD2, ARL4C, FILIP1L, RAPGEFL1, EDIL3, RGS1, HYKK, MT1X, RNF122, FXYD3, IL33, HLA-DRB5, ETS1, HDHD3, MID2, CDH5, SLFN11, PLVAP, MYBL2, HIGD1A, LTF, CARD8, PTPRC, CDHR1, HCAR2, PCDH17, NBEAL1, CEMIP, RNF14, PLOD2, TMT1A, MCFD2, VWF, EMB, ANO10, GM2A, ITGA4, ENPP3, PSMB9, JAM3, UBD, PDHA1, SYT11, GRAMD4, HADH, ZNF383, PALM2AKAP2, GALNT12, ACOX2, WARS1, HIBCH, NID1, ITGB2, SLC12A4, SLC6A9, THBD, SUCLG2, CLEC1A, SCIN, PRSS22, DOCK11, MPC2, TNFSF8, ID2, PYROXD1, CDKL1, GJC1, FZD5, IHH, MMRN2, NUP188, TSHZ3, BCL2L14, PRR15, SEMA4A, IGSF3, SOCS3, CD163, AKT3, ERBB3, CD81, ABCA12, IGSF9, MFNG, CES2, SULF1, PCSK1, TRANK1, CYB5R2, COL5A1, SYTL4, KCND3, GLRA2, PDZK1IP1, GFUS, EPC1, MYORG, SSTR1, DTX4, MT1HL1, EDN1, ARHGEF9, SLC25A4, ACSM3, NHEJ1, PTGES, CD38, MPND, MX2, DOCK2, SLC13A2, IER2, GPA33, TCF4, CD40, EPHA2, DSG3, ARHGEF6, LRP8, PAPLN, HIVEP2, HOOK1, TNFRSF17, MYO1G, FZD3, DEFB1, HOXB5, LRIG2, SEC14L1, GCNT1, BTBD8, AQP1, ASRGL1, CNNM4, CYSLTR1, CMTM3, PREX1, LRRC8C, KMO, LYN, SACS, FAM13A, CHAC1, ADCY9

Column: peerj-12-17213-s011.xlsx-A-logFC
Genes (653): REG4, CHN1, IRAG2, ADGRE3, LRRC26, NR1H4, SERPINB5, LUM, NDUFS4, TCEA3, PI3, FDCSP, BST2, VWF, DOC2B, C4B, FCGBP, SLC10A5, CCL2, TMEM98, SH3BGRL2, NDFIP2, ATP5MC1, BIRC3, TMEM37, ADH1A, VCAN, NDUFB10, RPS6KA6, MT1E, SLC26A3, SLC20A2, GPR15LG, ZG16, NMUR2, TAGAP, CYP7B1, PAQR8, SPR, HEG1, STC1, CD9, ARHGAP15, PLA2G10, GPX7, DDIT4, SLC22A23, LRRK2, MS4A1, TM4SF20, CXCR4, ADAMTS9, COX6A1, CENPV, ATP2C2, MRPL35, ANKRD44, COL4A2, SLC13A2, SLC44A3, PRSS3, SLC22A5, SUCLG2, LILRB3, CD48, PARP15, HSD11B2, PSAT1, JCHAIN, SYTL4, PAPPA, NRG1, ILDR1, TREM1, BEST2, SLC25A34, SAA2-SAA4, ABCG2, LGALS3, FABP1, OR2A14, MRPL41, PLCD1, CCL8, SHD, SELENBP1, TLR10, CLDN7, CKB, CCL13, VILL, TSPAN7, STX3, BCAS1, PHLPP2, PLCD3, AKR1C3, ATP23, GUCY1A1, PTPRF, TM4SF5, ENPP2, ITGA2, GK3, HOXB13, UGT2B15, CCN4, VSIG2, FOXA3, SNORC, MS4A12, PLA1A, SAA2, LCN2, B3GNT7, OVOL2, TRABD2A, GLTP, SLC7A7, ARL14, SDHD, REG1B, CYP2J2, TMEM120A, TKTL1, DEFB4B, BDKRB2, ALOX5AP, HEPACAM2, ACAT1, IL6, FPR2, CD93, SERINC2, INAVA, CHP2, SCGB2A1, FMO5, ITPKA, LGALS4, COL3A1, CCDC3, NOS2, HCAR2, CXCL13, COX6B1, GALNT12, ATP5PO, NEU4, GLRA2, B4GALNT2, B3GALT5, REP15, RETNLB, MYO1A, AIM2, CGN, ASAP3, BCL6, MYO1D, RAP1GAP, CDX1, FTH1, PMM1, MGP, C19orf33, TFPI2, CXCL9, CD55, TCF4, HIGD2A, KLK1, OAS1, FABP2, P2RY10, APOBEC3A, DUOXA2, WASL, MT1H, COL5A2, UGT2B17, CD37, B3GNT8, VIL1, CDS1, LHFPL6, C3, FGFR3, MCAM, TMEM141, CLRN3, VIPR1, PXMP2, CSGALNACT1, RAVER2, RDH5, TMEM125, RAB17, MEDAG, C1orf115, GLDN, MYO1F, C4BPB, COQ9, F2RL2, ESPN, REG1A, CES3, CD163, SAA1, GLT1D1, ATP1B3, A1CF, CFI, CA4, CDH17, C1orf53, TMEM171, LRRC31, MEF2C, CTSL, CES2, HHLA2, CXCL2, ANGPTL4, CEACAM7, SLC6A14, ICOS, ATOH1, SLC25A23, SLC51A, DSG3, S100A12, TM4SF18, GPR65, OAF, TMEM177, ADGRG6, ADA2, COX7B, ANGPT2, TCL1A, ABCB1, MS4A8, B3GALT1, TUBAL3, NXPE1, GZMK, CPT2, SEMA6A, SLC11A1, FLT1, CXCL11, PCOLCE, SCIMP, TAX1BP3, SRI, HIGD1A, RNASE1, ZBTB7C, EDNRA, CCL18, NXPE2, PRAC1, MTMR11, GPR132, DOCK11, CYP4F12, CHCHD10, MPC1, TLR2, GJB1, ADGRG3, STARD10, SERPINB3, MT1G, CFB, MGAM, C4BPA, SPARCL1, PTGS2, CFDP1, CBLC, OTOP2, KBTBD11, CDH11, ANGPTL2, RGS2, KLF4, NDUFAB1, MOGAT2, CLDN1, GCG, CA1, HNF1B, MESP1, PKIB, TLR1, IL1A, CLDN8, BNIP3, STRADB, MRPL21, SLC35D2, DERA, THY1, UBD, TPSG1, COL4A1, GUCY2C, EDN3, APOL1, NAAA, CDH3, MMP2, AKR1B10, P2RY13, EVI2A, CKMT1B, BEST4, COBL, TRPM6, PARP9, OSM, CCN1, HOXB7, CLCA1, CRYL1, TFPI, SERPINB4, SLC16A9, NDUFA12, MRPL11, SULT1A2, UGT2B7, PPARGC1A, RHOJ, DDAH2, PRRG2, LGALS2, FCRL3, HADH, LOX, CAPN9, ADH1C, RPL39, MRPL34, APPL2, CLEC6A, ID3, CHPT1, FIBIN, MMRN1, ANXA6, VNN1, HCK, ANPEP, NR3C2, TPRN, GJA1, PCBD1, REG3A, DDT, PLEKHG6, COL12A1, GPT, NHSL1, RNF186, TM4SF1, SUCLG1, ITGA5, CMBL, CORO1A, KLK6, ACADS, BTNL8, KRT20, C6orf136, SLC4A4, PRDX6, CXCL6, GFPT2, RBMS1, CLDN23, CXCR2, TLR8, ABCA12, PRR15L, NHERF1, FCER1G, C5AR1, FPR3, CAPN13, PPP1R14D, TMTC1, GLT8D2, DENND2A, TTC38, HCAR3, TMT1B, IGSF9, ITLN1, TRPS1, GBP1, PIGZ, GGT6, TLDC2, GPRIN2, GRTP1, ACSL1, GPR160, THBS2, STX19, IL1RN, HSD17B2, IL13RA2, SLC16A6, NTRK2, IGSF6, FAP, SLC30A10, GBP2, FGF2, SMIM19, SDSL, TMEM163, POF1B, CHI3L2, SELL, CD22, RGS1, TFF3, CLYBL, UQCRQ, PRRX1, LILRA5, CLEC4E, WNT5A, TFCP2L1, SCIN, EPHX2, HLA-DOB, NHERF4, ATP5F1E, TP53INP2, COL1A1, PTGDR, CALCRL, NID1, SLAMF8, G0S2, TMEM71, SLC17A4, MCTP1, CA12, SLC6A19, IL18RAP, CFH, SRPX2, CEMIP, CAPN5, ARHGEF6, UGDH, TRPM4, CCL3, PLXNC1, MXRA5, GPNMB, LILRA3, ITGA4, SLC51B, CYP2B6, MT1M, SOCS3, COX5B, AZGP1, FER1L6, EMP3, CRACR2A, CKMT1A, DDC, ADGRF5, VCAM1, PXDN, HDHD3, COA3, MACIR, DKK1, COL15A1, LILRA1, PCK1, CAMK2N1, ETHE1, ADGRL4, LRRC19, GUCA2B, TMC4, RAB25, PEX11A, MT1A, ELF3, SERPING1, C3AR1, PAQR5, STAP2, PI15, SFTPD, SLC2A3, UGT2B11, CA2, KCNJ15, CCDC9B, MT1F, DCTPP1, CCL4, NDUFC1, HMGCS2, SERPINF1, NPY4R, FOXD2, SPDEF, CDX2, COL1A2, PROK2, STRIP2, KDR, CYYR1, MAOA, AHCYL2, SATB2, FXYD3, TMEM236, DEFB1, DMBT1, ALDOB, HYCC1, KRT6B, ACKR4, RHOU, C2, NTPCR, DUOX2, CLEC4A, PDGFRB, TMEM54, KLK10, ANO10, HPGD, CHST5, GINS2, IL33, ADGRF1, ME1, DYSF, CDH5, FBN1, NR2F6, SLCO1B3, CTDSPL, TMEM154, ARHGAP44, SETD9, CD177, NABP1, TNFAIP6, COXFA4L3, GPA33, ADGRL2, HRCT1, CDKN2B, BDH1, DCN, DHRS11, XK, MEP1A, RASSF2, AKR7A3, ARV1, SPARC, CXCL5, PLCE1, ACY1, HES5, PTP4A3, CCL19, LAMC1, SNX10, EMP1, BICC1, MPC2, GHR, COL6A3, GALNT8, SPP1, GUCA2A, ACOT13, TLCD4, NDUFB7, ADIRF, FFAR2, ARHGAP29, CR2, DENND5A, MGST3, INHBA, PPP1R14C, KRTCAP3, CCL4L2, BAIAP2L2, SLC16A4, BANK1, TST, SERPINB7, CNTN3, DECR2, SLC9A2, NXPE4, IL1B, SCNN1B, ACAA1, PKDCC, IGFBP7, CCR1, FCGR1A, GPD1L, NRCAM, AQP8, CFD, CFTR, ACAA2, IL24, SLC26A4, STAP1, NEDD4L, IMPA2, ECH1, PNLIPRP2, SLC39A5, FKBP10, FCN3, CD69, LAMTOR4, OLFML2B, TMIGD1, MNDA, C9orf152, VIM, FADS2, TNFRSF11B, TMED6, SLFN5, BCL2A1, AKT3
